Paper: PMC11055987
Source: Rummagene, which extracts columns of genes from supplementary tables. Genes are given as human symbols even where the study used another organism, and not in the table's order.

Column: OncolRes-32-45972-s001.docx-5-ID
Genes (28): ACTG2, BZW1, CALR, CAP1, CDC37, CLIC4, CNBP, DHX9, DYNC1H1, EIF4A2, HNRNPA1, HNRNPAB, HSPA4, IPO5, NME1, PDIA6, PNP, PPP2CB, PRMT1, RBMS2, RPL7A, SFN, TMEM258, TOMM7, TPM3, TRAP1, USP5, YWHAQ

Column: OncolRes-32-45972-s001.docx-5-ID_1
Genes (28): AHSG, APOBEC3C, APRT, CCT2, DNAJA1, DYNLL2, GLO1, GNB4, IDH3B, MT1X, NAP1L1, NHERF1, PDCD10, PDLIM5, PLS3, PSMA4, PSMC1, PSMC2, PSMD13, RAB5C, RPA2, RPL14, S100A10, S100A13, SSB, TCOF1, TUFM, UCHL1

Column: OncolRes-32-45972-s001.docx-5-ID_2
Genes (28): CALM3, COX6C, EEF1E1, EIF3I, G3BP2, G6PD, HADHA, ITGA3, KHDRBS1, MARCKS, MCM6, NUDC, OXA1L, PCNA, PFAS, PFN2, PPA1, PSMC3, RPLP1, RPS21, RTCB, SBDS, SET, SORD, TMX1, TXNRD1, UBQLN2, UCHL3

Column: OncolRes-32-45972-s001.docx-5-ID_3
Genes (28): BCAP31, BTF3L4, CANX, CORO1C, CSRP1, CSTB, DDB1, DYNLRB2, EIF4H, FARSB, IGF2BP3, LAMP1, MME, PDCD5, POLR2H, PSMA5, PSMC6, PSMD11, PSME3, PSMG1, RANBP1, RPL21, S100A16, SLC7A5, SNRNP70, SNRPA, TOR1AIP1, TRIM4

Column: OncolRes-32-45972-s001.docx-5-ID_4
Genes (27): ARPC5, ATP6V1A, CTNND1, DDX39A, DPM3, EDF1, EIF3H, EIF3L, EMC2, FKBP4, GMPS, HNRNPA3, KPNA2, NAA15, NFIB, OCIAD1, PFKP, PGLS, PGM1, PGM2, PODXL, PRDX4, PRPF3, PSMC4, RCC2, RPL13A, TOMM20

Column: OncolRes-32-45972-s001.docx-5-ID_5
Genes (27): ACTR1A, AK2, AKAP12, AKR1B1, AP2B1, ARHGDIA, ATP12A, ATP1B3, CIRBP, CSDE1, DXO, EIF3E, EIF3F, GLS, ITGB1, KLC1, LRPPRC, NANS, PPP1CA, SERPINC1, SHMT2, SLC1A5, SNX3, SRPRB, SSR4, TCERG1, VPS35

Column: OncolRes-32-45972-s001.docx-6-ID
Genes (153): AATF, ACTB, ACTN4, ADAR, AEN, AFF2, ALDOA, ALG13, ASS1, ATP5F1A, ATXN2, BUD13, CALR, CDKN2A, CHLSN, CLP1, CNBP, CS, CSTB, DCN, DDX20, DDX23, DHX16, DHX30, DKC1, DNAJC2, DNM1, DROSHA, DUT, DYNC1H1, DYNC1LI1, EEF2, EIF2AK2, EIF2S1, EIF4ENIF1, ENO1, FDPS, FIP1L1, FKBP4, FLNA, FLNB, FSCN1, FUBP3, FUS, GNL3, GRN, HADHB, HMGB1, HNRNPA0, HNRNPA1, HNRNPA2B1, HNRNPLL, HNRNPR, HOXB6, HSD17B10, HSP90AA1, HSPA5, HSPA8, HSPA9, HSPD1, HSPG2, IBA57, JUN, KHDRBS2, KIF1C, LAS1L, LBR, LRP1, LRPPRC, LSM10, LSM2, LUC7L3, MAP4, MBNL1, MECP2, MFAP1, MKRN1, MRPL19, MTO1, MYO5A, NAA38, NCOA5, NLRP11, NME1, NQO1, NXF1, OASL, P4HB, PARN, PARP1, PCSK9, PDIA4, PDIA6, PHF6, PLEC, PPARGC1A, PQBP1, PRPF19, PRPF3, PRPF31, PTPN1, RALY, RARS2, RBM10, RBM23, RBM26, RBM28, RBM8A, RCC2, RNPC3, RNPS1, RP9, RPGR, RPS15A, RPS27A, RRP9, RTN4, SFPQ, SLBP, SMC1A, SNRNP200, SNRNP35, SNRPB, SNRPN, SNTB2, SRRM1, STAU2, STXBP1, SUB1, SUPT6H, SURF6, TACO1, TARDBP, TCOF1, TFAM, TFIP11, TFRC, THOC5, TNS1, TOP2A, TPI1, TSEN2, TSEN34, TSEN54, TUBB, VCP, WT1, XAB2, YARS1, YBX2, ZC3H10, ZC3H15, ZC3HAV1

Column: OncolRes-32-45972-s001.docx-6-ID_1
Genes (154): ABT1, ACTN1, ADK, AKAP8, ALDH18A1, ANXA11, APEX1, APOBEC3C, APOBEC3F, APOBEC3H, ARF1, ARHGEF1, ATP5F1C, CANX, CAST, CAVIN1, CCDC86, CELF1, CELF2, COL14A1, CRKL, CSRP1, CTNNA1, DCD, DDX21, DDX51, DDX54, DDX55, DDX56, DHX29, DHX36, DMGDH, DSP, DZIP3, EBNA1BP2, EIF2S2, EIF4A3, EIF4E, EIF4H, EIF5A, ELAC2, ELAVL4, ESS2, FARSA, FASN, FKBP3, FNDC3A, FXR2, GAR1, GEMIN5, GEMIN8, GPX4, GRB2, HDGF, HERC5, HMGB3, HNRNPAB, HNRNPDL, HNRNPM, HSP90B1, HSPA1A, HSPA1B, IGF2BP2, IGF2BP3, ILF2, IMMT, IMP3, IPO5, KHDRBS1, KPNA2, LSM1, LSM3, LSM4, LSM5, LSM6, LSM7, MAPRE1, MAZ, MDH2, MEPCE, MEX3C, MKI67, MSI2, MTPAP, NAP1L4, NDUFV3, NHP2, NOVA2, NPM3, NUP42, PEBP1, PELP1, POLR1E, POLR2L, PPIB, PRDX1, PRKRA, PRPF4, PRPF6, PTBP1, PWP1, QKI, RAMAC, RAN, RBM25, RBM4, RC3H1, RPL29, RPL32, RPLP0, RPS6, RRP8, RSRC1, S100A4, SAFB2, SCG3, SLC3A2, SLU7, SMNDC1, SNRNP70, SNRPA, SNRPB2, SNRPD1, SNRPD3, SNRPE, SNRPF, SNRPG, SPEN, SPTAN1, SPTBN1, SRSF2, SSB, STIP1, TCP1, TGS1, TMSB4X, TPT1, TRIM28, TRIM56, TRIP6, TSNAX, TTF2, TXN, UBC, UBE2D1, UBE2L3, URB2, USP39, WDR3, WDR83, XPO1, YLPM1, YWHAE, YWHAH

Column: OncolRes-32-45972-s001.docx-6-ID_2
Genes (154): ABCF1, ADARB1, ANP32A, ANXA7, APEH, ATXN2L, BICC1, BMS1, BOP1, BZW1, BZW2, C1QBP, C1orf35, C4BPA, CCAR1, CDK11B, CDK13, CKAP4, DDX39B, DIS3, DUSP14, EEF1A1, EFTUD2, EIF3A, EIF4G3, EIF5A2, ELAVL1, ELAVL2, ELAVL3, EMG1, EXOSC1, EXOSC4, EXOSC6, FARSB, FCF1, FRG1, GDI2, GLRX3, GNL2, GRWD1, GSPT1, GTPBP4, H1-0, H1-4, H1-5, HMGB2, HMGCS2, HNRNPCL1, HNRNPF, HNRNPH3, HNRNPUL1, IFIT2, IFIT5, KHDRBS3, KHSRP, KTN1, MAK16, MARK2, MPHOSPH10, MRPL28, MRPL43, MRTO4, MSI1, NACA, NOC4L, NOL11, NOLC1, NOP16, NOP53, NSUN2, NSUN5, NUCLEOLIN, PDAP1, PDCD11, PEG10, PLRG1, PPIL2, PPP1R10, PPP1R9B, PPP2CA, PPRC1, PRMT5, PRPF38A, PRRC2A, PRRC2B, PRRC2C, PSIP1, PSMC1, PTBP2, PTCD2, PUS1, PWP2, RBM15, RBM17, RBM20, RPF2, RPL10, RPL15, RPL17, RPL26, RPL35A, RPL4, RPP30, RPS10, RPS19, RPS23, RPS24, RPS26, RPS28, RPS3A, RPS7, RRP36, SARNP, SARS2, SART1, SCAF11, SEC23IP, SEC63, SECISBP2, SND1, SNRPC, SORBS2, SRFBP1, SRP68, SRP72, SRPK1, SRPK2, SRRT, SRSF3, SRSF6, SUPT16H, SUPV3L1, TEX10, TFB1M, TFB2M, TIAL1, TPR, TSFM, TSR1, TUT1, TUT4, UBE2I, URB1, USP10, UTP3, WDR77, YARS2, YTHDF1, YWHAZ, ZCCHC7, ZNF579, ZNF638, ZNHIT6, ZYX

Column: OncolRes-32-45972-s001.docx-6-ID_3
Genes (154): ADARB2, ANKRD17, ANP32B, AQR, C11orf68, CASC3, CCDC59, CDC5L, CEBPZ, CHD2, CLK3, CPEB3, CPEB4, CSNK1E, CSTF2T, CSTF3, DAP3, DAZ1, DAZ4, DAZAP1, DBR1, DDX1, DDX18, DDX27, DDX28, DDX31, DDX3X, DDX50, DDX6, DHX35, DHX57, DHX9, DNTTIP2, DUSP11, EIF4A1, EIF5, EPPK1, EWSR1, FASTKD2, FMR1, G3BP1, GFM1, GOLGB1, GPATCH4, GPATCH8, H1-10, H1-3, HARS2, HDLBP, HLA-A, HMGN5, HNRNPH1, HNRNPK, HNRNPUL2, HSPB1, INTS6, KPNB1, KRT18, LGALS1, LGALS3, LIN28B, LTA4H, MATR3, MBNL2, MCAT, MKRN2, MOV10, MRPL10, MRPL3, MRPL40, MRPL44, MRPS28, MYBBP1A, NAP1L1, NOC3L, NOL3, NOM1, NOP56, NOP58, NPM1, NUFIP2, NUSAP1, PABPC1, PABPN1, PAPOLA, PARP12, PES1, PFN1, PNISR, PNN, PNPT1, POLR1G, PPAN-P2RY11, PPIA, PPP1CC, PPP1R8, PPP2R1A, PRMT1, PRPF18, PUM1, R3HDM2, RBFOX1, RBM45, RPL21, RPL23, RPL24, RPL31, RPL36, RPL36A, RPL37A, RPN1, RPSA, RRP1, RRP12, SELENOH, SERPINH1, SF1, SF3B4, SMN1, SNIP1, SON, SREK1, SRSF1, SRSF10, SSR1, SUCLG1, TAF15, TARDBP, TENT5A, THOC2, THOC6, TNPO1, TOP3B, TRA2B, TRIM25, UBA1, UCHL5, UPF1, UPF3B, UTP20, WDR43, WDR6, XIRP1, XRN2, YBX1, ZC3H14, ZCCHC24, ZFP36L2, ZFR, ZNF326, ZNF346, ZNF768, ZNFX1, ZRSR2

Column: OncolRes-32-45972-s001.docx-6-ID_4
Genes (153): A1CF, ADD1, AHNAK, ALDH6A1, ALKBH5, ALYREF, ANXA2, BCLAF1, C12orf43, CCT3, CCT4, CCT6A, CPSF2, CPSF6, CSTF2, CWC22, CWC27, DDX39A, DDX41, DDX42, DDX5, DEK, DHX15, DHX38, DUS3L, EED, EEF1G, EIF3H, EIF3J, EIF4G1, EIF5B, ERAL1, ETF1, FAU, FBRSL1, GEMIN7, GIGYF2, GOT2, H4C15, H4C8, HDAC2, HEATR6, HK2, HNRNPA3, HNRNPD, HNRNPL, HNRNPU, HSP90AB1, HUWE1, IGF2BP1, ILF3, KCTD12, LARP1, LSG1, LSM14B, MAP3K20, METTL16, MRPL11, MRPL14, MRPL15, MRPL27, MRPL32, MRPL4, MRPL41, MRPL9, MRPS21, MRPS24, MRPS30, MRPS31, NAA15, NGRN, NKRF, NMD3, NONO, NOP2, NOSIP, NUDT21, NUMA1, OLA1, PA2G4, PCBP2, PCF11, PDIA3, PHAX, PPAN, PPIE, PPIL4, PRMT7, PRR3, PSMD4, PSPC1, RAVER1, RBM19, RBM3, RBM39, RBM7, RBMS1, RBMS2, RBMX, RBMX2, REPIN1, RPL11, RPL12, RPL14, RPL19, RPL6, RPS12, RPS14, RPS18, RPS19BP1, RPS5, RPS8, RPS9, RPUSD3, RPUSD4, RSL1D1, RTRAF, SAMD4A, SAMD4B, SCAF1, SERBP1, SF3A1, SF3A3, SF3B1, SF3B3, SLC25A5, SNRPD2, SRP14, SRP19, SRSF5, SRSF9, SSBP1, SSRP1, SUMO1, SURF2, SYNCRIP, TCF20, TPD52L2, TRUB2, TSLIG3A, TUFM, TXNL4B, UBAP2, UBAP2L, UBFD1, WDR33, WDR36, WDR46, YTHDC1, ZC3H4, ZC3H7B, ZMAT3, ZNF385A

Column: OncolRes-32-45972-s001.docx-6-ID_5
Genes (153): ACAA2, ACIN1, AKAP1, AKAP17A, API5, ARL6IP4, BRDT, BUD23, BUD31, BYSL, CCDC9B, CD2BP2, CHERP, CLK1, CLK2, CLK4, CLTC, CNOT1, CPSF3, CTNNBL1, DDX17, DHX32, DIAPH1, DIDO1, EIF3C, EIF3CL, EIF3D, EIF4A2, EIF4B, ELAPOR1, ERH, ESRP1, FAM120A, FASTK, FASTKD3, FUBP1, FXR1, GANAB, GTF2F1, GTPBP1, H1-2, HMG20B, HSPA1L, HSPE1, IVNS1ABP, JMJD6, L1TD1, LIN28A, LRRC47, LSM14A, LYAR, MANF, MEX3A, MRPL13, MRPS23, MRPS9, MYO18A, NCBP1, NMT1, NOC2L, NOL10, NOMO1, NOVA1, NTPCR, NUCKS1, PCBP1, PKN2, POLR2A, POLR2B, POLR2C, POLR2D, POLR2E, POLR2F, POLR2G, POLR2H, POLR2I, POLR2J, POLR2K, POLRMT, POP1, PPHLN1, PPIH, PRP4K, PRPF38B, PRPF8, PTCD3, PUF60, PURA, RBFOX2, RBFOX3, RBM14, RBM15B, RBM27, RBM47, RBMY1B, RBMY1E, RBPMS, ROCK2, RPL10A, RPL13, RPL18A, RPL23A, RPL28, RPL3, RPL30, RPL35, RPL7A, RPL8, RPS11, RPS13, RPS15, RPS16, RPS2, RPS20, RPS27, RPS3, RTF1, S100A16, SEC61B, SLC25A11, SMG1, SRRM2, SRSF7, STRAP, SUGP2, SUPT5H, SYNE1, TAGLN2, TBCA, TCERG1, TES, THOC3, THOC7, THRAP3, THUMPD1, TRAP1, TRMT1L, U2AF1, U2AF2, U2SURP, UBE2N, USP36, WBP11, WBP4, WDR25, WDR75, XPO5, XRCC6, YWHAG, ZC3H13, ZC3H8, ZMAT5, ZRANB2

Column: OncolRes-32-45972-s001.docx-6-ID_6
Genes (153): AKAP8L, APOBEC3B, ARCN1, BAG4, BST2, BTF3, CAPRIN1, CCDC47, CELF3, CELF4, CELF5, CELF6, CHCHD1, CHD3, CIRSR, CISD2, CLNS1A, CNOT4, CORO1A, CPEB1, CPEB2, DARS1, DAZ2, DAZ3, DAZL, DDX10, ECH1, EDF1, EIF1B, EIF2D, EIF3E, EIF4E2, EIF4G2, ERI3, EXOSC10, EXOSC9, EZR, FAM120C, FAM133B, FAM32A, FAM50A, FASTKD4, FASTKD5, FBL, FSAF1, FYTTD1, G3BP2, GRSF1, HELZ, HEXIM1, HLTF, HMGN2, HNRNPC, HTATSF1, IFI16, ISG20L2, LARP7, LGTN, LRRC59, LUC7L, LUC7L2, MAGOHB, METAP2, MRPL1, MRPL39, MRPL45, MRPS12, MRPS15, MTDH, MTHFSD, MTIF2, MYH9, MYOD1, NASP, NBPF10, NKAP, NOL12, NOP14, PABPC4, PABPC5, PAK1IP1, PEF1, PHF5A, POU5F1, PPIG, PPIL1, PRKDC, PRPF40A, PRPF40B, PUM2, PURB, PUS7, R3HDM1, RBBP6, RBM12, RBM5, RBMXL1, RBMXL2, RBPMS2, RC3H2, RDX, RIMS1, RPL22, RPL27, RPL5, RPL7, RPP25, RPS17, RPS21, RPS25, RPS4X, RRBP1, RRP7A, RRS1, SAFB, SAP18, SART3, SBDS, SCAF4, SCNM1, SEC61A1, SF3B5, SLC16A3, SNW1, SRPK3, SRRM4, SRSF11, SRSF4, SSBP3, STRBP, SUMO2, SYF2, TBL2, TCF25, TIA1, TOP1, TRIM71, TUT7, TXNL4A, UBTF, UNK, USO1, UTP14A, WTAP, XRCC5, YTHDF3, ZCCHC17, ZFC3H1, ZFP36, ZFP36L1, ZNF593, ZNF598, ZNF622

Column: OncolRes-32-45972-s001.docx-6-ID_7
Genes (153): ANKHD1, ASCC3, BCAS2, BCCIP, BRIX1, C1orf52, CCDC12, CCDC124, CCDC137, CCDC9, CDC40, CDC42EP4, CDK12, CGGBP1, CIRBP, CPNE3, CPSF1, CPSF4, CPSF7, CRNKL1, CSDE1, CSTF1, CWC15, CWC25, DCAF13, DDX24, DDX46, DDX47, DDX52, DHX33, DHX8, DIMT1, DNAJC17, DNAJC21, DNAJC8, EIF1AX, EIF3G, ENOX1, ESF1, ESRP2, EXOSC2, FLYWCH2, FNDC3B, FTSJ3, GSPT2, GTF2E2, HEATR1, HNRNPA1L2, HNRNPH2, IMP4, KRI1, KRR1, LARP1B, LARP4, LARP4B, MACF1, MAGOH, MBNL3, MEX3B, MRPL20, MRPL42, MRPL54, MRPS11, MRPS14, MRPS26, MRPS27, MRPS5, MRPS7, MTREX, MYEF2, NAF1, NAT10, NGDN, NIP7, NOA1, NOL6, NOL7, NOL8, NOMO2, NOMO3, NSA2, NVL, OTUD4, PATL1, PCBP4, PCDH20, PNO1, POLDIP3, POLR1F, PPP4R2, PTRH1, PURG, RBM12B, RBM33, RBM34, RBM38, RBM46, RBM6, RBMS3, RBMY1A1, RBMY1D, RBMY1F, RBMY1J, REXO4, RPF1, RPL13A, RPL27A, RPS27L, RRAGC, RRP15, RRP1B, SAMSN1, SDAD1, SECISBP2L, SF3B2, SLIRP, SLTM, SMU1, SNRNP27, SNRPA1, SPATS2, SPATS2L, SRP54, SRSF8, STAU1, TBL3, TCEA1, TDRD3, THOC1, TNRC6A, TNRC6B, TRA2A, TRMT1, TRMT2A, TRMT6, TRPT1, TWF2, UBE2O, UTP15, UTP18, UTP25, UTP6, VIRMA, XRN1, YJU2, YTHDC2, YTHDF2, ZC3H11A, ZC3H18, ZC3H7A, ZCCHC3, ZCCHC8, ZCCHC9
